Paper: PMC11646855
Source: Rummagene, which extracts columns of genes from supplementary tables. Genes are given as human symbols even where the study used another organism, and not in the table's order.

Column: Table2.xlsx-Superficial-Unnamed_6
Genes (98): ADIRF AIF1L AKR1B10 ALOX12 AQP3 ATG9B CD9 CEACAM7 CHAC1 CITED2 CNFN COXFA4L3 CRABP2 CRCT1 CRISP3 CRNN CYCS DBI DHRS9 DUOXA2 DUSP5 EBPL ECM1 EEF1A1 ELF3 EMP1 EPS8L1 ERO1A FABP5 FAM25A FGFR3 FLG FNTA FTH1 GJA1 GLUL GPRC5A GRPEL2 HMGCS1 HMOX1 HNRNPAB HNRNPK HSP90AB1 IL18 IL1RN ITM2B KRT78 LCE3D LCE3E LCN2 LMO7 LPIN1 MAL MPZL2 MUC21 MXD1 NABP1 NCCRP1 NIBAN2 PABPC1 PAPSS2 PERP PPIF PPL PRSS27 PSCA QSOX1 RAN RNASE7 RPL23 RPL31 RPL9 RPS17 RPS23 RPS27A RPS29 SCEL SDC1 SERPINB5 SFN SLPI SPINK5 SPINK7 SPINT2 SPNS2 SPRR2A SPRR2D SPRR2E SPRR3 SYPL1 TIMP2 TMEM165 TMPRSS11B TMPRSS11D TMPRSS11E UPP1 YOD1 ZFP36

Column: Table2.xlsx-Upper_intermediate-Unnamed_6
Genes (98): A2ML1 ANXA1 ASPG ATP1B1 CD24 CEACAM5 CEACAM6 CLCA4 CLDN4 CLIC3 CNFN CRNN CSTA CSTB DSG3 EEF1A1 EEF1G EMP1 F3 FAM3D GJB2 GJB6 GLTP HOPX IVL KLK12 KLK13 MALL MPZL3 MUC21 NAMPT NCCRP1 NME2 NPEPPS PIM1 PPIA PPL PRSS27 PTMA RACK1 RHCG RPL10 RPL10A RPL11 RPL12 RPL13 RPL13A RPL15 RPL17 RPL19 RPL23A RPL29 RPL3 RPL32 RPL35 RPL36 RPL36A RPL4 RPL6 RPL7 RPL8 RPS11 RPS14 RPS16 RPS17 RPS18 RPS19 RPS2 RPS21 RPS23 RPS24 RPS3 RPS4X RPS5 RPS6 RPS7 RPS8 RPS9 RPSA S100A8 S100A9 SBSN SERPINB1 SERPINB13 SERPINB2 SLC38A2 SLURP1 SLURP2 SPINK5 SPINK7 SPRR3 SULT2B1 TACSTD2 TGM1 TMPRSS11B TMPRSS11D TPRG1 VSIG10L

Column: Table2.xlsx-Lower_intermediate-Unnamed_6
Genes (98): ADIRF AKR1B10 ALOX15B AQP3 ATG9B BARX2 BHLHE40 CALML3 CAV2 CCNG2 CDH1 CDKN1A CEACAM7 CLCA2 CNFN COXFA4L3 CRABP2 CRCT1 CRISP3 CTSV DBI DHCR24 DSC2 DSG1 DSP DYNLL1 ECM1 ELF3 EMP1 EPHA1 EPS8L1 ERO1A ESRP2 FABP5 FAM25A FGFBP1 FTH1 GBP6 GJA1 GLUL GPR15LG GPRC5A HMGCS1 HOPX IL18 ITM2B IVL JUP KANK1 KRT13 KRT19 KRT6A KRT6B KRT6C KRT78 LAD1 LCE3D LCE3E LCN2 LDHA LMO7 LPIN1 LY6D LYPD3 MAFB MAL MPZL2 MXD1 NAGK NECTIN1 NHERF1 PABPC1 PERP PGD PHLDA1 PKP1 PSCA S100A14 S100A16 SDC1 SERPINB3 SERPINB4 SERPINB5 SFN SPINK7 SPNS2 SPRR2D TIMP2 TMEM45A TMPRSS11B TMPRSS11E TRIM29 TUBA1C TUBA4A TUBB2A TXN UBC YWHAZ

Column: Table2.xlsx-Basal-Unnamed_6
Genes (97): A2ML1 ANXA1 ATP1B3 CD24 CLIC3 CNFN CRCT1 CRNN CSTA CSTB ECM1 EEF1A1 EMP1 ERO1A GJB2 HNRNPA1 IL1RN KLK12 KLK13 KRT15 KRT78 LCN2 MAL MALL MT1X MUC21 NCCRP1 NME2 PPIA PPL PRSS27 PTMA RACK1 RHCG RPL10A RPL11 RPL12 RPL13 RPL13A RPL15 RPL17 RPL19 RPL21 RPL22 RPL23 RPL26 RPL29 RPL3 RPL31 RPL32 RPL34 RPL35A RPL36A RPL37A RPL4 RPL5 RPL6 RPL7 RPL7A RPL9 RPS11 RPS13 RPS15A RPS16 RPS17 RPS18 RPS2 RPS21 RPS23 RPS24 RPS27A RPS29 RPS3 RPS3A RPS4X RPS6 RPS7 RPS8 RPSA S100A8 S100A9 SBSN SCEL SERPINB13 SLPI SLURP2 SPINK5 SPINK7 SPRR1B SPRR2A SPRR2D SPRR3 TMPRSS11B TMPRSS11D TMPRSS11E TP63 TUBA1B

Column: Table2.xlsx-Cluster_4-Unnamed_6
Genes (99): AKR1B10 ALDH3A1 ALDH3A2 ANXA8 AQP3 ATP1B3 BARX2 C19orf33 CA12 CALML3 CDH3 CLCA2 COL17A1 CRABP2 CTNNBIP1 CXADR DAPL1 DDR1 DHCR24 DSC3 DSP ESRP1 EZR FABP5 FAT2 FGFBP1 FGFR2 FGFR3 FXYD3 GJB5 GJB6 GPR15LG GPX2 HMGA1 HMGCS1 HR IGFBP5 IL1R2 IL20RB IMPA2 IRF6 JPT1 JUP KLF5 KLK11 KRT13 KRT14 KRT15 KRT5 KRT6A LAD1 LAMB3 LGALS7B LY6D MPZL2 MT1X NDRG4 NECTIN1 NHERF1 NSG1 PERP PGD PHGDH PITX1 PKM PKP1 PKP3 RAB25 RAB7B RBBP8 RHOV S100A11 S100A14 S100A16 S100A2 S100A8 SACK1F SACK1H SDC1 SERPINB5 SFN SLC7A5 SPINT2 ST14 STAP2 STMN1 SYTL1 THSD4 TINCR TNS4 TP53AIP1 TP63 TRIM29 TSTD1 TTLL12 TUBA1C TUBA4A VAMP8 VSNL1

Column: Table2.xlsx-Cluster_10-Unnamed_6
Genes (90): ACAP1 ALOX5AP ARHGAP30 ARHGAP4 ARHGAP45 ARHGDIB C1QA CCL22 CCL5 CD2 CD27 CD37 CD3D CD3E CD48 CD5 CD52 CD53 CD6 CD79A CD8A CORO1A COTL1 CST7 CXCL9 CYBA CYTIP DERL3 DOCK2 DPEP1 EVI2B EVL F13A1 F2R FYB1 GPSM3 GZMA GZMH GZMK HCST HLA-DPB1 HLA-DQA1 HLA-DQB1 ICAM3 IKZF1 IKZF3 IL10RA IL16 IL2RG IL32 IL7R ITGAL ITGB2 ITGB7 JCHAIN KRT13 KRT6A LAPTM5 LCK LCP1 LCP2 LIMD2 LSP1 LTB LUM LYZ MAP4K1 MZB1 NCOR2 NKG7 PIM2 PRF1 PTPN7 PTPRC RAC2 RASAL3 S100A8 S100A9 SLAMF7 SPOCK2 SPRR2A SPRR3 SSR4 TBC1D10C TPSAB1 TPSB2 TXNDC5 WAS WIPF1 ZAP70

Column: Table2.xlsx-Cluster_1-Unnamed_6
Genes (99): A2ML1 ACTA2 ACTG2 ANXA1 APOD AQP3 C19orf33 CALML3 CD24 CLIC3 CNFN CNN1 CRABP2 CRCT1 CRIP1 CRNN CSTA CSTB DES DMKN DSC2 DSC3 DSG1 DSG3 DSP ECM1 EMP1 ERO1A FABP5 FAM25A FLNA FXYD3 GJB2 GJB6 HOPX IL1RN IVL JUP KLK10 KLK11 KLK12 KLK13 KRT1 KRT13 KRT14 KRT15 KRT16 KRT4 KRT5 KRT6A KRT6B KRT6C KRTDAP LCN2 LGALS7B LY6D LYPD3 MAL MAL2 MUC21 MUSTN1 MYH11 MYL9 MYLK PERP PI3 PITX1 PKP1 PPL RHCG S100A11 S100A14 S100A16 S100A2 S100A7 S100A8 S100A9 SBSN SDC1 SERPINB13 SERPINB3 SERPINB4 SFN SLPI SLURP1 SPINK5 SPINK7 SPRR1B SPRR2A SPRR2D SPRR2E SPRR3 TACSTD2 TAGLN TMPRSS11B TMPRSS11D TPM2 TRIM29 VIM

Column: Table2.xlsx-Cluster_2-Unnamed_6
Genes (100): A2M ACKR1 ACTA2 ADGRL4 ADIRF ANXA1 APOE AQP1 C7 CALCRL CAVIN2 CCL14 CCL19 CD74 CD93 CLDN5 CLEC14A CLEC3B CLU CSTA CSTB CYTL1 DIPK2B DSP ECSCR EGFL7 EMCN ENG EPAS1 ERG FABP5 FHL1 FXYD1 FXYD3 GJB2 GNG11 GSN HLA-DRB1 HLA-E HMCN2 HSPB6 ID1 IFITM2 IFITM3 IGFBP4 IGFBP7 IL33 JAM2 KDR KRT13 KRT14 KRT15 KRT5 KRT6A KRT6B KRT6C KRTDAP LGI4 LIFR LY6D MMRN1 MUSTN1 MYL9 NOSTRIN NPDC1 NRP1 OLFM1 PECAM1 PERP PKDCC PKP1 PLVAP PLXND1 PPP1R14A PTGDS RAMP2 RAMP3 RHCG RNASE1 S100A14 S100A16 S100A2 S100A8 S100A9 SELP SFN SNCG SPARCL1 SPINK5 SPRR1B SPRR2A SPRR3 TFPI TGFBR2 TGFBR3 TINAGL1 TSPAN7 TXNIP VIM VWF

Column: Table2.xlsx-Cluster_3-Unnamed_6
Genes (97): ARF6 ARHGDIB ARPC5L ARRDC3 ATP1A1 ATP1B3 ATP5MC1 ATP5MC3 ATP5MG ATP5MK ATP5PB ATP5PO CALML3 CCL5 CCND1 CNN2 COL17A1 COMP COX7A2 CRABP2 CTNNBIP1 CYBA DAPL1 DHCR24 DMKN DNAJB1 EIF5A EMP2 ENO1 ENSA EZR FABP5 FAM162A FXYD3 GJB2 GPR15LG HLA-DPA1 HLA-DPB1 HLA-DQB1 HLA-DRA HLA-DRB1 HMGCS1 HNRNPAB HOPX IGFBP5 IGFBP6 IL32 JCHAIN JTB JUP KLF5 KLK11 KRT14 KRT15 KRT16 KRT5 LDHA LGALS7B LY6D LYPD3 MT1X NAPA NDUFB4 PERP PFN1 PGAM1 PGD PKM PKP1 PKP3 PPP1CA PPP1R14B PRDX1 PSMB8 RAN RPS21 S100A11 S100A14 S100A16 S100A2 SDC1 SERP1 SFN SH3BGRL3 SLC25A5 SNRPB SNRPF SUB1 TM4SF1 TNFSF10 TP63 TRIM29 TSPO TUBA1C TUBA4A TXN UQCRH

Column: Table2.xlsx-Cluster_12-Unnamed_6
Genes (87): AGR2 AGR3 ALDH1L1 ALPG ALPP AQP5 ASRGL1 ATP6V1B1 BAIAP2L2 BCL2L15 BMPR1B BPIFB1 C4BPA C6orf15 CAPS CFTR CHST6 CLDN10 CLDN3 CP CXCL1 CXCL5 ELAPOR1 ENPP3 EPCAM ERN2 FAM174B FCGBP FOLR1 FOXJ1 GALNT6 GCNT3 HGD HOXB6 HOXB9 KRT18 KRT23 KRT7 KRT8 LAMC2 LTF MISP MMP7 MS4A8 MSLN MUC1 MUC16 MUC4 MUC5AC MUC5B MYRF PAX2 PAX8 PIGR PKHD1L1 PLEKHS1 POU5F1 PROM1 PRR15 PRR15L REPS2 SAA1 SAA2 SAA4 SCGB1D2 SCGB2A1 SCGB2A2 SERPINA1 SHH SIX1 SLC34A2 SLC44A4 SLC5A5 SLC5A8 SLCO1B3 SMIM22 SPDEF ST6GALNAC1 TFF3 TMEM125 TMEM139 TNFRSF18 TSPAN1 UGT2B7 VTCN1 VWA3A WFDC2

Column: Table2.xlsx-Cluster_11-Unnamed_6
Genes (97): A2M ACAN ACTA2 ADIRF ADRA2A AOC3 ARL15 BCAM BMX C11orf96 CASQ2 CCDC3 CDH6 CLDN5 CLEC14A CNNM2 CPE CRIP1 CRIP2 CSPG4 CSTA DBNDD2 DEPP1 DSTN EPAS1 ESAM FABP5 FLNA FRZB GJA4 GJA5 GJC1 GUCY1B1 HEY1 HEY2 HIGD1B IGFBP3 IGFBP7 ITGA7 JAG1 KCTD12 KLF2 KRT13 KRT14 KRT5 KRT6A LBH LGI4 LIMS2 LINGO1 LRRC10B MAP3K7CL MCAM MFGE8 MMRN2 MUSTN1 MYH11 MYL6 MYL9 MYLK NET1 NMNAT2 NOTCH3 NPY1R NTRK3 OR51E1 P2RX1 PCP4 PDE3A PLN PODXL PPP1R12B PTP4A3 PTPRB RAMP2 RCAN2 RERGL RGS5 RRAD S100A2 S100A8 S100A9 SEMA3G SLC38A11 SORBS2 SOX17 SRP14 SSTR1 SULF1 SYNPO TAGLN TBX2 TIMP3 TINAGL1 TM4SF1 TPM2 VIM

Column: Table2.xlsx-Cluster_9-Unnamed_6
Genes (89): ACTA2 ACTB ACTG2 AKR1B10 APOD ATP1B3 B2M BST2 C19orf33 CALD1 CCDC80 CD74 CHRDL1 CHRDL2 CNN1 COL17A1 CRISPLD2 CSRP1 DES DGKB DSC3 DSG3 DSTN EGFL7 FABP5 FHL1 FLNA FLNC FXYD3 HLA-B HLA-DPA1 HLA-DPB1 HLA-DRA HLA-DRB1 HSPB6 HSPE1 IFI27 IGFBP6 JCHAIN JPH2 KCNMA1 KCNMB1 KRT14 KRT15 KRT5 LGALS7B LMO3 LMOD1 MYH11 MYL12A MYL6 MYL9 MYLK MYOC NCAM1 PCP4 PDGFRA PDLIM3 PDLIM7 PLIN4 PLVAP PPP1R12B PPP1R14A PRLHR PRUNE2 RAN RBFOX3 RPL26 RPL37 RPS18 RPS19 RPS2 RPS29 RPS7 S100A11 S100A2 SDC1 SLN SLPI SMTN SSR4 SYNM SYNPO2 TAGLN TMSB10 TPM1 TPM2 TYMP ZCCHC12

Column: Table3.xlsx-Superficial-Unnamed_7
Genes (45): ALOX12 B2M C3 CCL5 CD74 CRISP3 DEFB4A DEFB4B DUSP5 FABP4 FLG FTH1 HLA-B HLA-DRB1 IFI27 KLK12 KLK5 KLK7 KRT10 KRT16 KRT4 LGALS7 LYZ MT2A MUC5B OLFM4 PI3 PIGR PLSCR1 S100A11 S100A2 S100A7 S100A7A SAA1 SCGB1D2 SLPI SOD2 SPINK5 SPRR2F STAT1 TFF3 TMSB10 TSC22D2 TYMP WFDC2

Column: Table3.xlsx-Upper_intermediate-Unnamed_7
Genes (131): A2ML1 ALOX12 ANKRD37 APOBEC3A APOL1 AQP3 ARHGAP27 ARLN ASPG B2M BNIP3 BNIPL BST2 CALML5 CAP1 CCL5 CD36 CDH3 CEACAM1 CEBPD CLIC3 CRISP3 CYB5R1 CYBA DEFB4A DEFB4B DMKN DSG1 DYNAP ELL2 EMP1 FABP4 FAM25A FAU FLG FMO2 FTH1 GLUL GNG5 HLA-B HLA-DRB1 HLA-E HSPA8 ID1 IFI16 IFI27 IFI44 IFITM3 IL18 IL36G IRF1 ISG15 ITPR3 KIF21A KLK10 KLK5 KLK7 KRT13 KRT14 KRT16 KRT17 KRT4 KRT6B LY6D LYPD2 LYZ MAP7D1 MT2A MUC1 MUC21 MUC5B NDUFS5 NKG7 OLFM4 PI3 PI4K2B PITHD1 PKP3 PLA2G4D PLA2G4E PNLIPRP3 PPDPF RHCG RIOK3 RNASEK RPL13A RPL18A RPL21 RPL27 RPL34 RPL37 RPL38 RPLP2 RPS12 RPS15A RPS16 RPS18 RPS19 RPS20 RPS21 RPS27 RPS28 RPS29 RPSA S100A11 S100A2 S100A6 S100A7 S100A7A SAA1 SAA2 SAMHD1 SEC61B SERPINB13 SFTA2 SLC26A9 SLC6A9 SLPI SOD2 SPINK5 SPRR2F SPRR3 STAT1 TAP1 TMSB10 TMSB4X TNFRSF21 TYMP UBE2L6 VEGFA WFDC2

Column: Table3.xlsx-Lower_intermediate-Unnamed_7
Genes (107): A2ML1 ACTN1 ACTN4 AHNAK ALOX12 AMACR ANXA1 ANXA8L1 ATP5ME ATP5MK B2M BAK1 BICDL2 CALML3 CALML5 CAPN1 CCL5 CCZ1B CDH3 CEACAM1 CRABP2 CRISP3 DEFB4A ECHDC2 EDN3 EIF4A1 ENDOU EPS8L2 ESR1 FABP4 FAU FMO2 FOSL2 GJA1 GNAS GZMK HLA-B HLA-DRB5 HMGCS1 ID1 IFI27 IGFL1 IL36G KLK10 KLK12 KRT10 KRT14 KRT16 KRT17 KRT4 KRT6B LY6D LYZ MGST1 MKNK2 MT2A MUC21 MUC5B NKG7 OLFM4 PABPC1 PABPC3 PALLD PDCD4 PI3 PITX1 PLA2G4D PPDPF RAPGEFL1 RPL18A RPL27 RPL27A RPL30 RPL34 RPL37 RPL41 RPLP1 RPS12 RPS16 RPS19 RPS20 RPS27 RPS28 RXRA S100A10 S100A11 S100A14 S100A2 S100A6 S100A7 S100A7A SERPINB13 SLC25A5 SLPI SOD2 SPINK5 SPRR2F TAP1 TGM1 TMA7 TMEM79 TMSB10 TMT1A TNFAIP2 TYMP UPK3BL1 WASF2

Column: Table3.xlsx-Basal-Unnamed_7
Genes (177): A2ML1 ACTN4 AHNAK ALDH3B2 ALOX12 ANXA1 ANXA8L1 APOBEC3G ATP5ME ATP5MK B2M BCAP31 BNIPL BTF3 C1QBP CA2 CALML3 CALML5 CASP14 CCND1 CCZ1B CD74 CD82 CD9 COL9A1 CRABP2 CRAT CYP24A1 CYP4B1 DEFB4A DSC2 DSG1 DSTN EDN3 EIF1 EMP2 ENSA EPSTI1 ERBB2 ERBB3 FABP4 FAU FLG FLOT2 FOSL2 GABRP GBP1 GJA1 GNAS GZMA GZMK H2AZ1 HK1 HLA-B HLA-DRB1 HLA-DRB5 HNRNPF HSPA1B HSPA8 ID1 IDH2 IFI27 IFITM1 IFITM3 IKBKE JDP2 KLK10 KLK12 KLK5 KRT1 KRT10 KRT13 KRT14 KRT16 KRT17 KRT4 LGALS3 LSM14B MAOA MBD6 MT2A MUC5B MZT2A NAGK NBL1 NDRG4 NFIC NPM1 OGFRL1 OGT OLFM4 PABPC1 PABPC3 PDCD4 PHGDH PI3 PKP1 PLA2G4F PLLP PPDPF PSMA3 PSME1 RAB3D RAPGEFL1 RHOV RPL10A RPL11 RPL15 RPL17 RPL18A RPL19 RPL21 RPL23A RPL24 RPL26 RPL27 RPL27A RPL30 RPL31 RPL32 RPL34 RPL35 RPL35A RPL36 RPL36A RPL37 RPL37A RPL38 RPL39 RPL41 RPL7A RPLP1 RPLP2 RPS12 RPS14 RPS15A RPS16 RPS18 RPS19 RPS20 RPS21 RPS23 RPS25 RPS27 RPS27A RPS28 RPS29 RPS3A RRM2 RXRA S100A11 S100A2 S100A7 S100A7A SAA1 SAT1 SEMA3F SERPINB13 SGK1 SLC25A5 SOD2 SPRR2E SPRR2F SSBP3 STAT1 TMA7 TMSB10 TNFRSF21 TNFSF10 TPT1 TRIM26 TYMP UBA52 UPK3BL1 VAV3 WNT4 ZNF703

Column: Table3.xlsx-Cluster_4-Unnamed_7
Genes (142): A2ML1 ACTR10 ADIRF ADRA2C AHNAK ATP5F1E ATP5MK ATP5PF B2M C1QB C1QC CALML3 CALML5 CASP4 CCL4 CCL5 CD3D CD48 CD74 CEBPD CNFN COL9A1 COTL1 CRABP2 CRCT1 CRISP3 CRNN CTSL CXCL14 DEFB4A DSG1 DST EEF2 FABP4 FAM25A FAU FGFBP1 FOSL1 FTH1 FTL GBP5 GZMA HCST HLA-A HLA-B HLA-DPB1 HLA-DQA1 HLA-DQB1 HLA-DRA HLA-DRB1 HLA-DRB5 HSPA8 IFI27 IFITM1 IFITM3 IGFBP6 IRF1 KLK10 KRT1 KRT10 KRT13 KRT14 KRT16 KRT17 KRT2 KRT4 KRT6B KRTDAP LAMB1 LGALS7B LUM LYZ MAL MSC MSMO1 MT1E MT2A MUC21 MUC5B NKG7 NNMT OLFM4 PABPC1 PABPC3 PDGFRA PFKP PFN1 PI16 PI3 PIGR PITX1 PLAAT4 POMP RAP2B RASD1 RHCG RPL17 RPL22L1 RPL23A RPL26 RPL30 RPL34 RPL35A RPL36AL RPL37 RPL38 RPL39 RPL41 RPS12 RPS15A RPS20 RPS25 RPS27 RPS27A RPS29 S100A14 S100A2 S100A7 S100A7A SARAF SCGB1D2 SEC61B SERPINB13 SFRP2 SLPI SNRPE SOD2 SPINK5 SPRR2F SPRR3 SQLE TAP1 TGM2 TMSB10 TMSB4X TNFRSF21 TNS3 TUBA1C UPK3BL1 UQCR10 WFDC2 YBX1

Column: Table3.xlsx-Cluster_10-Unnamed_7
Genes (79): A2ML1 ACTB AKAP13 ALOX12 APCDD1 APOD C3 CCDC80 CD3D CD81 COL14A1 CRCT1 CSTA CTSK DERL3 DIO3 DPEP1 DST FABP4 FAU FLG FTH1 FTL HLA-DRB5 IGF1 IGFBP7 KRT1 KRT10 KRT13 KRT34 KRT4 KRT6A KRTDAP LGALS7 LOXL4 LUM MAP4K1 MEDAG MT1E MT1M MT2A MUC5B MXRA5 MZB1 MZT2A PDGFRA PEMT PIGR PTN RASD1 RHCG RPL13A RPL41 RPS15A RPS21 RPS27 RPS29 S100A14 S100A7 S100A8 SAMD11 SCGB1D2 SERF2 SERPINE2 SFN SFRP2 SLPI SMOC2 SOD2 SPINK5 SPRR1B SPRR3 TGM2 TIMP3 TMSB4X TWF2 WFDC2 WNT16 ZBTB16

Column: Table3.xlsx-Cluster_1-Unnamed_7
Genes (65): A2M ALOX12 APOD AQP1 B2M CALML5 CCL5 CLU CNFN COL1A2 CPNE7 CRISP3 CST7 DEFB4A DPEP1 EMP1 FABP4 FAU FRZB FTL GNAS HLA-B HLA-DRB1 IFI27 IFITM1 IGFBP5 IGFBP6 IGFBP7 KRT10 KRT14 KRT16 KRT4 LUM MAL MT1M MT2A MUC21 MUC5B NEFM NNMT OLFM4 PABPC3 PEMT PI16 PI3 PIGR PLA2G4D PTN RASD1 RPL34 RPL41 RPS15A RPS27 S100A11 S100A2 S100A7 SFRP2 SLPI SOD2 SPRR3 TAP1 TGM2 TIMP3 TMSB4X WFDC2

Column: Table3.xlsx-Cluster_2-Unnamed_7
Genes (90): ACTB ACTG2 ADRA2C AGR2 AKAP13 ALDH1A3 APOD B2M C1QB CCDC80 CD24 CD248 CDK2AP2 CFD CLEC11A CLU COL1A2 COMP CPA3 CRCT1 CSTA CSTB DIO3 DPEP1 EEF2 EMP1 FABP4 FAU FKBP5 FTH1 FTL HLA-B HLA-DRB1 HLA-DRB5 HLA-F IGFBP7 JCHAIN KMT2A KRT13 KRT17 KRT4 KRT5 KRT6A KRTDAP LIME1 LYZ MAL MFAP4 MRPL54 MT2A MUC5B MYH11 MZB1 MZT2A NT5C PABPC3 PDGFRA PEMT PGF PLOD1 PTGDS RASD1 RESF1 RHCG RHOU RORB RPS15 RPS27 S100A7 S100A8 S100A9 S1PR2 SAA1 SEC61B SFN SFRP2 SNAI2 SOD2 SPINK5 SPRR3 SSR4 TGFB3 TGM2 TMEM119 TNFRSF4 TPSB2 ULK4 WFDC2 XBP1 XRN2

Column: Table3.xlsx-Cluster_0-Unnamed_7
Genes (57): ACTB ALOX12 APOD ATP5ME B2M CCDC80 CD74 COL1A1 COL1A2 FABP4 FAU FTL HLA-B HLA-DRB1 IGFBP6 IGFBP7 KRT14 KRT16 KRT4 KRTDAP LAMC3 LGALS3BP OLFM4 PI3 PTGDS RARRES2 RASD1 RHCG RPL19 RPL30 RPL31 RPL34 RPL35A RPL37 RPL41 RPLP1 RPS12 RPS15 RPS15A RPS19 RPS20 RPS21 RPS25 RPS27 RPS28 RPS29 S100A11 S100A7 SFRP2 SLPI SPRR2F SPRR3 TGM2 TMEM119 TPSB2 UQCR11 WFDC2

Column: Table3.xlsx-Cluster_3-Unnamed_7
Genes (66): APOD ARPC3 B2M C3 CD74 CFD CNFN COL1A1 COL1A2 COL3A1 CRCT1 CRISP3 CSTA CSTB FABP4 FSCN1 FTL HLA-B HLA-DRB1 IFI27 IFITM1 IGFBP4 IGFBP7 ITM2C KRT13 KRT4 KRT6A KRTDAP LGALS3BP LY6E MAL MUC5B PEMT PSMB1 PTGDS RARRES2 RHCG RPL18A RPL23A RPL26 RPL30 RPL32 RPL35 RPL41 RPLP1 RPS12 RPS15 RPS19 RPS20 RPS23 RPS27 RPS9 S100A6 S100A7 S100A8 S100A9 SFN SPINK5 SPRR1B SPRR2F SPRR3 SSR4 TGM2 TMEM119 TPSB2 WFDC2

Column: Table3.xlsx-Cluster_12-Unnamed_7
Genes (8): HSD17B13 IL12B KRT1 LYVE1 MMRN1 PIEZO2 RELN SCN3A

Column: Table3.xlsx-Cluster_11-Unnamed_7
Genes (14): ACTA2 ACTB B2M CSTA FLNA HLA-B HLA-DRB5 KRT13 KRT4 PTGDS S100A7 SPRR3 TGM2 WFDC2

Column: Table3.xlsx-Cluster_9-Unnamed_7
Genes (37): ACTB ACTG2 ATP5MC2 BST2 CCN5 CD81 CD83 CFD CYP1A1 DEFB1 DES FTL HLA-DRB5 HPS3 IFI27 IFITM1 IFITM3 JCHAIN LY6E MAGED2 POLR3GL PTGDS RASD1 RPL34 RPL37 RPL37A RPL41 RPS18 RPS21 RPS27 RPS27A S100A7 SDHAF1 SERINC3 SERPINF1 SPRR2F VAMP5
